Paper: PMC9345398 (part 10 of 14)
Gene lists read by software from the paper's tables and supplementary files (Rummagene). Names were converted to human gene symbols, whatever the organism studied; row order is not kept.

Column: CTM2-12-e886-s007.xlsx-Peacock-PBMC-Gene
Caption: Table S2. DEGs in cells of different tissues across all species  Click here for additional data file
Genes (2147): AOAH, WDFY3, ATP8B4, CISD2, PGD, SELENOS, PPIB, IL18, TBCA, MERTK, MYCBP, STT3A, MANF, ATP5PB, MAFB, GNPAT, ZDHHC6, ZMAT2, SLC2A1, FAHD1, UBE2H, DNAJB2, ST6GAL1, GCHFR, AP1S2, DGKH, BAZ2B, DNTTIP2, TOMM20, BMP2K, TPD52, CTBP1, LAPTM4A, MRPL32, CCL4, BLNK, TOR2A, ACTR6, ARPC5, RSRP1, PXDC1, CYCS, YWHAG, RPL7, WDR1, F5, CHSY1, ID1, CD247, MED10, RAB11A, GZMM, UQCRB, ITM2B, PER2, PTPN6, STX12, PAPSS1, DENND4A, CRYGN, RPL23A, PAIP2, SEC61B, ANTXR2, UBE2L3, BAIAP2, ERLIN2, PLTP, PDK4, ST14, FXR1, SMAD5, PSMD2, BTG2, MTCH2, RMND5A, KMT2C, IRF8, GEMIN4, FOS, IGFBP7, NUDT4, NAGA, IFI27L2, NCSTN, STXBP5, CHD9, H1-0, AP2M1, NCOR1, CLIC2, RRAGA, RBX1, LFNG, SH3TC2, PLIN2, AFTPH, TAL1, TSPAN14, EIF5A2, EEF1E1, SRGN, ZNF831, EIF3L, SFXN1, SCCPDH, ANXA2, CCNI, SLC6A6, NDUFB2, MRPL12, FOXG1, GIGYF2, TTF2, LCP2, HMGB1, MYC, ARF6, MRPL55, PODXL, CKLF, MYDGF, RPS6, POLR1F, MRPS5, IL6R, PTP4A2, HNRNPM, NOP58, CD47, LRRC8D, EIF3G, EIF2S3, TOB1, EIF4H, CRIPT, PSMD3, CD81, PGRMC1, IL1B, PKIG, PDGFB, LYSMD3, PDE4D, NRAS, CALCB, SRSF2, ATP6V1H, SLC33A1, HIPK3, SHROOM2, MTCL2, ZDHHC15, PIK3R1, C3, ALDOC, PPP6R3, HSPA5, MRPS21, METTL16, SCN11A, SLC16A3, TFB2M, CCDC25, GNG5, OCIAD1, ITGB1, PLEK, ARF1, IFRD1, TAX1BP3, SLC40A1, PANK3, TMEM53, ITGA2, PLVAP, RPL35A, ERBIN, SERINC3, KBTBD8, CXCR4, SH3PXD2B, PKM, INF2, CCNG1, HECTD4, RORA, HIGD1A, TXNRD1, DAPP1, RBBP6, GZMA, ALDH9A1, NDUFB8, TAGAP, SS18L2, TMBIM4, YBX3, CARMIL1, TAAR1, SELENOF, IFI30, TAF15, SNX30, TMCC1, CTSZ, GRAMD2B, MSC, TMEM131L, LAT2, NUS1, ILRUN, ADSS2, NCOA4, AP3S1, INSIG1, TP53INP2, BLCAP, GNAQ, LHFPL2, EPS15, FLI1, CHMP3, H3-3A, TALDO1, STIM2, SMCR8, CCNYL1, VTI1B, STK17B, NUP214, RPL23, MKNK1, RPS28, TRIP11, BLMH, NR1D2, OTUD1, PTPN2, SDHC, MAPK1, GLRX5, SP1, NUP54, SLC12A5, CLDND1, SLC26A5, GBE1, PTAFR, HOPX, NAPA, GYG1, MRPL21, NFIL3, TTYH2, NR4A3, KCNAB2, ELMO2, CHMP1B, RPL32, FOXK1, WDR45B, IKZF3, LAMP2, FBXW4, GNPTAB, NACC2, RPS25, RALB, ACVRL1, MAP7D3, MAP2K3, CDPF1, EBAG9, RASSF3, ARHGEF12, SLC35E1, INO80D, ZNFX1, TXNDC12, CNBP, NAB1, ID3, ATXN3, ASXL2, ADAM8, NDUFAF2, BCR, HSPE1, KTN1, RBSN, SLC7A5, SBNO2, MARCHF1, HIGD2A, ATP6V0D2, CD164L2, SH3BGRL, CBLB, UBE2F, TXLNA, PLBD2, SGPL1, RAB11FIP5, MAEA, TAF3, RHOB, CSK, GTF2A1, RNF130, GNG2, CBX3, MYOF, HM13, ATP6V1G1, NDUFS7, RIPOR1, ERP29, SEPTIN7, SRP9, CAMK2G, BLOC1S5, IL17RA, TF, TMED2, PABPC1, FGD3, CTSD, CCSER2, CHPT1, CDV3, CST3, PLOD1, CRAMP1, SENP5, TEC, GGH, CDC42BPB, UBE2Q2, GDAP2, ACO1, GPRC5C, MYL6, SMAD6, SCARB2, TPI1, TBL1XR1, MAPRE2, PAFAH1B1, ANP32B, SERPINB2, LY75, RSBN1L, RPIA, RBM39, PAG1, ACOX1, FYCO1, CLTC, BCL11A, RNF151, GNAI3, ITK, PSMC6, MRPL9, TAPT1, NMNAT3, TRPC3, SH3BP2, LTK, EIF3B, NME2, CAPN10, EIF3A, BICD2, ELOC, RNPEP, TAB3, LASP1, STAT3, JAK2, TET2, RNF144B, CTSV, PRKAB1, LDHA, GNLY, PHF21A, PRDX1, PRKAR1A, NUP50, VDAC3, EREG, TUBB6, UCHL3, CBFB, CALM2, MOB3C, JUN, PIK3R6, AIMP1, DEGS1, NRK, CBY1, MMP9, PPDPF, PDCD6, SDHB, FRMD4B, ATIC, FAM219B, UBALD1, ACOT9, RPL31, PGAP6, ANKRD44, CD8A, MGAT4B, ZFAND5, BHLHE41, MED13L, NASP, APPBP2, GNA13, MRPL54, ARFGAP3, LIMD2, MTMR10, SRSF3, TUBGCP5, PRELID1, TIPRL, CCR7, RBPMS2, CAB39, GABARAPL2, NAP1L1, CYBRD1, ZNF706, TRAM1, HPS5, CD3E, TMEM33, CMTM4, PAICS, RPS27, LGALS1, ACSL1, SUCLG1, PPP2R3B, GBA2, ANKRD12, SEC61G, FTH1, CLCN5, TSC22D3, IER5, SNX1, IRAG2, ARHGDIA, EIF3E, SNRPC, PLSCR1, GZMK, MRPS33, GSPT1, TMEM131, KLF4, MFSD12, PLCG2, PFN2, MIF, UPF2, SDHD, SS18, HERPUD2, PLEKHA1, ZDHHC7, LDAF1, MCFD2, ITSN2, CD164, DDIT4, MRPL27, TMEM119, MVD, CSNK1A1, CSRP1, MAPK13, PACSIN2, ACBD7, LPGAT1, GFOD1, IL4R, RWDD4, SFT2D1, B2M, CPNE3, NPC1, UPRT, MRPS28, PRKCB, KIAA1210, ATF4, TMED5, DOT1L, PTPN22, ITPRID2, FAM107B, FAF2, NDUFS2, HSPD1, CD99, IL2RB, PDCL3, DR1, CALM1, CTSS, CCDC82, AZI2, SPPL2A, C1QBP, WIPF1, FEZ2, RAB8A, CNDP2, IRF1, WAPL, RGS19, EIF3F, EIF1AY, ZC3H12C, TRIOBP, JMJD1C, CDC73, N4BP2, BSG, REV3L, RRP15, RPL26L1, ANP32E, CD74, ZC3H12D, KIAA0513, RPS24, CREG1, PHB2, TSPAN7, QDPR, MYO1C, PGRMC2, ACTB, AGPAT2, KLF6, WDR86, TFG, CPSF6, SMIM14, XBP1, ELK3, ANXA11, MICALL2, COX6C, EPB41L2, GMFB, RPS20, PGK1, DRG2, FABP3, MEF2D, HBM, PSMA3, ANO5, BCAP29, SCN9A, ADAM19, EFR3B, TMC7, PDIA6, UFM1, ABCF2, PFKP, MRPS18C, MGAT4A, SMAD1, DRAM1, SNRPE, DHRS7, EIF4B, ITGA2B, FNBP1, PHF12, DDX19B, SNX6, RAB31, IDH1, NSRP1, KCTD12, POMP, PINLYP, MPHOSPH6, GPR137B, RPL38, TOMM7, ATP6V1D, MED6, EBF1, TFDP1, AIG1, STAT4, PLEKHO1, TMEM140, RAC2, H3-3B, THAP5, VDAC2, MRPL46, SLC8A1, DBF4, PRKACB, FBXL4, AAR2, CTSC, RASAL2, RPL4, DCTN5, ABHD2, RAN, IRF2, LIFR, YIPF5, IK, CCR2, TNIP2, HNRNPA1, ZNF608, FAM53B, PPP4R1, TCF7, CARD8, IFIT5, CTSA, HAVCR1, PIK3CD, RPS8, SUCLA2, FYN, ANXA7, CRY1, IQGAP2, ABCC4, HEXIM1, FBXO33, VNN1, APPL2, EMP1, EI24, RNF126, RILP, GATA2, PNPLA2, RPS15, API5, ATP6V0E1, LRP12, CSF1R, UBC, NAF1, GOLM1, UTRN, PTPRC, GPR183, TNFRSF21, PTTG1IP, MICOS10, CHMP2B, MTMR3, CAST, STX8, ARHGEF3, VAMP4, ABI1, HDAC2, REEP5, PLEKHA2, ATP5MC3, CASP8AP2, RER1, COX6A1, TMEM255A, MFSD6, EIF4EBP1, ABCA5, JAK3, TRIM25, TEF, INPP4B, YWHAZ, MAPK14, HIVEP3, TSPAN3, ATP5F1D, NECAP2, LAMTOR3, THOC7, COMMD9, SPTBN1, SESN1, SYAP1, MRAS, SMIM19, COX4I1, ENSA, TESC, TPT1, RAB5C, BCAS2, PTPN1, RNPEPL1, CRLF3, PPIL4, TRAF5, PSTPIP1, MCRIP2, ATF7, FGFR1OP2, PDCD4, TMEM164, GRAP, ACO2, DNAJC3, REL, FKBP5, ADCY9, TRAT1, RGS3, ERGIC1, DNASE2B, CUX1, DYNLRB1, KLHL36, LGMN, FOSL2, RPL34, NUCLEOLIN, TMEM14C, AP5M1, HIVEP2, DSE, ARF4, SOD2, JADE2, DAB2IP, MICAL1, HIF1A, CDK9, RAB21, DNAJB4, ZEB2, COPS5, RCSD1, UNC119B, ADORA2A, TLR4, PAPOLA, RBPMS, PEMT, STAU2, HADH, RPS23, CPNE2, SELENOK, SLC37A2, ACSS2, DENND1B, TMEM9B, ITSN1, VPS54, NPC2, PPARG, PPP1CA, PTBP1, LTA4H, IGBP1, EP300, TLE5, SF3B5, ARPC3, CDC42SE1, TGOLN2, G3BP1, RAMP2, SART3, ATP5MC1, NIPA2, ATP5MC2, LMF2, CCT8, RPLP2, TIMM13, CLDN5, SSU72, MYLK, BACH1, RPLP0, VTA1, DHRS3, GLO1, PSAP, TGM2, CDS2, STRIP2, CCPG1, GPAT3, P2RY8, MLXIP, JCAD, ELMO1, SERPINE2, FAM177A1, TANK, LAMP1, RPS29, GNPTG, HERC1, RPL36, SPCS3, ABCC1, STMP1, ARHGEF6, TRIM35, DIPK1A, TRAF7, MXD4, SNX3, KPNA3, CYB5B, RPA1, PNKD, PTMA, PHLDA1, GALNT7, PEPD, COX7C, SLA, NUAK1, RPS7, FBXO8, TPM4, CASP1, SELP, RNASET2, IP6K3, SEC61A1, UQCC2, CIRBP, ZMYND11, RPS26, RAP1GDS1, C1QA, TCF7L2, TNFRSF13C, RPL27A, TMEM59, PLAC8L1, MRTFA, EIF4E, RELL1, MAPKAPK2, TMEM120A, SLC38A2, ITGAD, CCDC112, FUNDC2, PTPRE, CALCOCO2, BAG5, DGKD, CYTIP, FAM124B, PTMS, PIP4K2A, MEF2C, RBFA, ZCRB1, RAP1B, SPI1, RPL39, MED9, SLC4A7, SNX2, SHISA5, TMCC3, ESD, LYRM4, ZNF598, PDLIM5, CITED4, ANXA1, GNPDA2, PDK3, TLN1, UBE3C, IGF2R, P2RX4, BTLA, ANXA4, LLPH, TMEM64, SULF2, MAP2K2, ZNF516, NPM1, CHD7, ARFIP1, CTSB, OLA1, EIF1, ARPC4, FHOD1, SUSD6, DHRSX, PDCD6IP, RPL5, BTK, RPS10, SCAF11, HSD17B12, RIN2, ZC3H13, SDHA, TMEM154, NDUFS8, RRAS2, RNASEH2B, TUBB1, NACA, RPS3, RPS3A, CCDC137, NKAP, AP1AR, EML4, PLD4, UBA52, UGP2, SYNE3, SEC11C, CLEC17A, EMC2, ELF1, MRPS15, DNAL4, ETS1, CYBA, WWP1, SNRPG, RPL8, TMOD3, SUN1, NDUFB3, RNF144A, NDFIP2, RPL11, SLX9, SLC8B1, PFKFB3, MMP15, PGAM1, MACF1, ALOX5AP, HAPSTR1, MFF, GSTM4, ABCA9, RAD23B, SEPTIN5, CSRNP1, ADIPOR1, RREB1, ATP6V0A1, CD244, GNG7, PRKAR2A, RLF, MDFIC, FGL2, RPL37, COP1, FRG1, CD44, UBE2D3, RPL24, C1QB, CD79B, COPS3, NADK, MRPL33, COMTD1, RTN4, ZFP36L1, GM2A, HPS3, HPSE, ARAP2, RAB33B, ZFAND6, PPM1A, FNBP1L, STAU1, SLC6A4, PDE3B, DERL1, CREM, PECAM1, EML1, SCO1, BCL2L15, MRPL3, HACE1, CD300LG, CFAP210, ATP5F1C, LGALS3, SKP1, AUH, CCDC13, STOM, WDCP, SLC38A1, SMAP2, RPS17, CHN2, SEPTIN6, RTRAF, CAPZA1, BIN2, NPEPPS, LRRC25, BLTP1, SUB1, UBTD1, SNX24, TUT4, ATP6V1B2, HSPB9, UBL3, CDKN2AIP, ERCC6, GUSB, EDF1, XXYLT1, ITPR2, MBNL1, UBE2V2, RHOF, PNRC2, LRRFIP2, SNX10, NRP2, PRKCH, STK26, ARHGAP29, UBASH3A, GLRX, ZC3H10, ACSBG2, BRI3, NDE1, PEAK1, CDCA4, KLF10, EEF1A1, ANKRD46, NUDT14, MST1R, PRF1, EEF2, PSMD13, N4BP2L1, SH3KBP1, FAU, COPS8, ITM2A, YWHAE, MAN1A2, MCMDC2, SAMSN1, IFNGR1, UBE2A, PTK2, PRKAR2B, EXT2, FBF1, LRPAP1, TOMM6, TMEM170B, CNN2, MCL1, ERH, ATP2B4, FN1, NMRK2, AKAP8L, TMEM41B, CCND3, MPEG1, ACTR2, CYRIA, RAB5A, GSDMA, ITGAV, LPCAT2, RNH1, ADIPOR2, TM2D2, RPL22L1, EIF4EBP2, EPSTI1, RAB20, TM9SF2, MAPK6, RPL30, NDUFA5, SYNCRIP, SDC4, SERBP1, TMSB15B, PIM3, ARL6IP1, ATP5PO, RPL29, RAPGEF2, MAP1LC3A, H1-10, NDUFA13, LRRFIP1, TSPAN12, ARHGEF7, TMSB4X, SH3BGRL3, PPP1R12A, ATP6V1E1, ERP44, PTGDR, PPM1E, EFHD1, TPST1, ACSS1, OSBPL3, GBP7, SLC2A14, SUCLG2, NDUFA10, LBP, SARAF, ST6GALNAC4, STK17A, GPR137C, EVI2A, HSPA8, GPX1, MAN2B2, ARIH1, ALKBH5, TM9SF3, TSTD3P, AP4B1, IFNAR1, SH3BP5, TTLL12, RBPJ, RNF208, ARRDC2, RSU1, SSR1, STAG2, FHL1, PPM1D, MLF2, SLC16A1, KLHL3, SRPK1, TOMM70, PLCB1, DUSP6, NPTN, C1D, GCG, SSR3, RBM26, STT3B, FBXO31, ESF1, AKAP9, CSNK2A1, STK38L, SPATA13, HES4, CD83, NDFIP1, COX7B, HDLBP, WIPI1, PPARD, LY86, GJA9, COX7A2, YIPF1, RRAGD, CTTNBP2NL, RPN2, MXD1, MXI1, MTPN, RPL12, SRSF1, OCSTAMP, TXNL1, ANKRD11, ELK4, ZDHHC14, TPM1, TMED7, EEF1D, COQ5, SLC25A37, EHD3, GADD45A, DLG1, DENND5B, ATP5F1B, RPL19, TCERG1, UBE2I, PTP4A1, PLK3, TIAM1, RAB39A, MECR, PRELID3B, TKT, FBXL5, LPP, TMEM106B, ABCA3, EDEM1, ERN1, EEF1B2, SLC25A25, DNAI3, NCOA7, RBMX, FBXO25, SEPTIN9, PYGL, HPGD, PRDX6, ZBTB37, FOXP1, CKAP4, CNOT7, TNFRSF9, HTRA1, WDR81, IRF5, MAP3K5, ZDHHC3, IL2RG, SREK1, CSNK1E, GINM1, ROCK1, ITPR1, SPSB1, APLP2, MTA1, SATB1, ATP6V0C, TMEM183A, MGST1, UBE2W, PDE6D, RSF1, MMGT1, USP9X, STX7, CDK17, FAP, OTUD6B, PSMD12, SLCO2B1, CTSH, S100A13, PLEKHO2, EIF3H, SDCBP, MBNL3, DARS1, MRPS6, VIM, GPR132, NINJ1, ALCAM, FBRSL1, TENT5A, SGK1, PCNP, RBM47, SELENOW, TIMP2, TRIB1, RPS11, SNX7, TBL1X, LRRC15, NDUFA8, ST3GAL6, SKI, GIPC3, NRIP1, CHKA, RPL7L1, MAPK9, TSPO, TCIRG1, ABCF3, MRPS34, SELE, UQCRFS1, ARHGAP18, ST13, BZW2, COA5, ACAP2, RPL14, SINHCAF, F2R, BTG1, TGFBI, PELI1, INPP5B, TFPI, NUCKS1, CEP85L, IGSF6, ATP1B3, SMOX, MORN4, CLTA, RPL15, GDI2, KSR1, RNF166, COTL1, CTNS, ENPP4, CABLES1, SEC62, WDR12, S100A6, TMX3, TNRC18, MAT2B, CPEB2, ATP6V1C1, PSMG2, VMA21, FYTTD1, PPP1CC, EZR, PSMA5, FBP1, CRYL1, WDFY4, RTF2, MATK, SIRPA, FAM43A, THSD4, METAP2, IPO5, UNC93B1, GOLPH3, PLS3, MOB4, BIRC6, PARP14, MED7, RNF19A, POLDIP3, TBC1D1, UBB, TARP, FCER1G, RTCA, H2AZ2, SWAP70, NDUFA9, SMPDL3A, ADD3, JAK1, CAMK2D, LIN54, SAR1B, RAB9A, PSMA7, RNF139, GAREM2, GLS, CROCC, CDC42, ARL4C, RAB8B, UXS1, HMGN5, YTHDF2, E2F2, SQSTM1, KIAA0930, TCN2, CD63, CMTM3, HBEGF, ADAM9, KIAA1143, ID2, ATP2A3, TST, RBMX2, XPO1, MGAT2, SLC25A3, IRF4, DOCK8, SLC16A6, SYTL3, EIF5, RPS2, TNFRSF11A, GPI, VAPA, HIC1, RAB7A, PPIA, GRK3, ENO1, PSMD1, GSE1, ATP6V0B, USP10, HSPA13, CLN6, CFDP1, CREB3L2, LLGL1, GRB2, ZNF326, TASL, TAF5L, ATP6V0D1, MPL, DUSP22, ARPC2, SMIM12, SELENOP, APP, ARL8B, PPT1, RPSA, ATP23, ELOVL5, SAR1A, AHCYL2, EPN2, SCN1A, SLC35D4, TIPARP, FLNB, XCR1, PRCP, PMEPA1, MTSS1, CHST13, BTC, SEM1, PPFIBP1, RNASEK, TNFRSF10B, SDF2, CHMP4B, HDAC1, NUTF2, SRI, PID1, PRKAG2, WFS1, ECM1, DUSP10, RPS12, NDUFA6, ATP11B, PCSK7, MRPL37, NOL9, PLCB4, RAB11FIP4, TMEM263, BCL11B, GSR, FRYL, ARL6IP5, CYFIP2, DNAJB9, CALR, F10, AGFG1, OGDH, TMEM37, RGS9, TMED8, POLR2E, PIK3AP1, DTX4, TUBA4B, ACTN1, TASOR2, DCSTAMP, YWHAQ, RPS15A, CNOT6, NT5E, EIF3D, ZC3H7A, SLC25A6, TNRC6B, PHB1, SET, RAB11FIP2, ATP11C, SMARCAL1, U2AF1, GPX4, PRPF38B, RUNX1, SF3B6, NDUFV3, ADCY7, RPS14, RACK1, MRPS17, ENTPD3, NUP107, CARHSP1, DDT, NDUFB5, RPL10A, EXOC3, SETD7, NFATC3, DPYSL2, TDRD3, PDLIM1, B3GNT5, FNDC3A, PAK2, METRNL, RGS1, ATRAID, GNAI2, TNFSF13B, LMO2, RPL36A, ACTR3, S100A9, NCOR2, VCL, ARL5A, HMG20B, DBI, ACER3, UGDH, KLF9, IGLL1, TPP1, SYF2, ATRN, UBE2K, HNRNPH3, SAP30BP, BCL2L11, ARL5B, CAPN11, OSTC, HSP90B1, C1QC, CEBPD, RARA, ZC3H15, SLC43A2, SAT1, LIMS2, PRDX4, RCL1, CMIP, NOP56, SLC25A16, DCAF13, GATA3, SPEN, ARSB, HADHA, SPTY2D1, LYN, HMOX1, WSB1, TAPBP, HNRNPH2, CCNL1, BCAR3, SESTD1, NFE2L2, REEP3, RFTN1, NDUFS5, CREBL2, UBE2J2, IRF7, HEXA, OCRL, SNRPD1, TNIK, ACP1, PDPK1, MLEC, CAP1, HNRNPAB, SMPD1, BCL10, ARHGAP24, TNKS, BCAT1, NFKBIE, HSPA9, STBD1, CYFIP1, MAGOH, TBC1D4, RILPL2, DOCK2, FKBP1C, CDKN1A, RPN1, XYLT1, ULK2, TTC39C, HBA1, RAP2C, RAC1, SLC25A5, SMAP1, RUNX2, HIVEP1, DIAPH2, RHEB, ATP5PF, SCPEP1, CEBPA, RNF149, GSK3B, RBM7, RPL17, ZEB1, CACUL1, LDHB, STRN3, OAT, LRP5, PSMA1, CNST, CD55, JARID2, CNPY2, NOP14, TMEM167A, NEK6, RPL18A, NDUFAF4, AZIN1, BASP1, NAPEPLD, CABIN1, CAPZB, KPNA4, TPM3, SGK3, UQCRQ, TBXAS1, EIF2S2, LSP1, LYZ, CCR5, ATAD1, SH2D1B, PSMB4, XPOT, GAS7, KLF7, NGLY1, MID1IP1, LAP3, KIAA1671, PSMA2, OSMR, YIPF4, TPRG1L, SLC7A6, IPO7, TIMM23B, STK10, S100A10, SP3, STAB1, UBE2G1, MCOLN1, ENPP3, ARHGAP15, SORBS1, CD3D, RPS21, SPG21, TMBIM6, LYSET, EIF3I, ZAP70, RXRA, ZBTB10, ATP6AP1, WDR26, GRN, AGBL4, CNIH4, ILK, GAB3, SSR2, UBE2D1, KLF3, PREX1, WDR43, TMEM268, ITGB4, MTMR2, TSC22D1, RGS18, MITF, NDUFC2, PITPNA, GNG11, RAB14, TRAF3, CAPZA2, G0S2, CHERP, PGM1, KAT2B, GOLGA7, FUCA2, BAMBI, SP4, FOXN3, ANXA5, CARD9, EEA1, ELL, GNS, PPID, EIF4A2, COX5A, SRSF6, RAP1A, GSN, CRIP1, USP36, RPL7A, RAP1GAP2, RETSAT, DOHH, BPNT2, ACP5, UBQLN1, CSTB, SIDT2, PMP22, RAB10, PLXNC1, SDF4, EIF1B, GPSM1, P4HB, ETF1, PMAIP1, SEL1L3, ARHGAP12, DNAJB6, OPTN, YME1L1, DUSP7, PDXK, CFP, IL1RAP, DPM1, PA2G4, MORC3, MAGT1, PPIE, IFNGR2, RPL9, LRP1, ZYX, OSBPL8, TRABD, SLC12A4, DUT, SNX21, CD38, ECI1, DOCK1, LONRF3, UQCRC1, RASD1, PRAM1, NUCB2, RPL35, EGLN1, ATP1B1, NRROS, PDIA5, CEP44, FAM117A, WFIKKN1, TRAM2, S100A4, ATP1A1, METTL9, ROCK2, TLNRD1, ACVR1B, NOCT, RPS19, NIPSNAP2, TMEM115, SNRNP27, RYBP, PPP2CA, HMGN4, TCF20, MZB1, TMBIM1, QKI, PHF20, MDM2, NRBP1, BMF, PIK3R5, STK40, HSF2, ZBTB2, RNF11, CYBB, BATF3, SKAP2, ARL1, RHOH, KLF11, ATF6, ITGB5, PPP2R5C, CHP1, MEF2A, TMEM230, ZNF827, ITGB2, BLOC1S4, PBX1, LMAN1, AKAP13, DEK, TGIF1, AEBP2, SPPL3, GLCCI1, ATP6AP2, RSL24D1, PHIP, RASA3, MAFK, ABHD13, RPL21, LBH, IFITM3, CIB1, AFAP1L1, BEST1, BTF3L4, AKIRIN2, SERPINB12, YWHAB, MPG, TOLLIP, EIF3M, YIPF3, PSMB2, PTGR1, LIPA, HOMER3, TSSC4, KLF2, LPCAT1, ACTR1A, CCDC88C, PDIA3, ALDH3A2, YBX1, RAB1A, BIRC2, ADAM10, PDRG1, GPCPD1, HBP1, TNFRSF1A, SPHK1, ANKH, SREBF2, RPL6, PNRC1, SYTL2, RPL27, RPS16, TRAPPC5, HIPK2, S100A11, SYNM, PTGS2, MSN, TXN, MEIS1, CYP8B1, GLTP, ATP5PD, SMDT1, SMARCA2, SIGMAR1, SCOC, CCDC88A, RPLP1, EIF6, VDAC1, PLAAT1, ARL4A, VPS26C, DSTN, MRPL13, VCAN, TMEM50A, LY6E, MTDH, RIN3, FRY, RASSF2, ZNF555, SLC15A4, AMFR, SIK1, NPL, PIK3IP1, KIAA2013, TTYH3, CEBPB, PLIN4, LRG1, LDLRAD4, SMTN, DECR1, CHCHD2, ACP2, RPL13, LCP1, PARVB, EDARADD, BTF3, PPIH, EDC3, BET1, DAP, FYB1, MYL12B, TBP, SAMHD1, RABEP1, NEDD9, SNX4, SURF4, GLIPR2, TMEM60, LY96, CAMK1D, SVIL, IER5L, POR, RNF13, CCT5, MNT, CYB5A, DKC1, BCL2L1, SON, RPL3, MGST3, SRSF7, NFKBIZ, HOXA7, ATF3, TRANK1, PSMA4, NAMPT, ERO1B, ARPC1A, CETP, RAB7B, CYTH4, ACP3, LYPLA1, MSMO1, ARPC1B, N4BP1, M6PR, JAG2, BCO2, NOLC1, RPS27A, LAPTM5, CD28, CORO1C, MBP, PGM2, RP2, ERO1A, EMB, ITGB3, CSF3R, TRAPPC3, NSA2, PDCD10, FHDC1, SERTAD2, TSPAN4, PRKD1, RASGEF1B, PWWP2B, MPZL1, TXNDC17, OSBPL11, RNF138, MAP1LC3B, NOTCH1, DUSP1, PLEKHB2, EPS8L2, NFKBIA, HHEX, MPP1, RUNX3, COPS2, CEBPG, KRAS, BHLHE40, DOK1, ODC1, GMIP, RHOA, TIMP3, SLC31A2, REEP1, ASB5, YPEL5, HVCN1, CSTA, ARPC4-TTLL3, MKRN1, PSMA6, WASF3, TNFRSF1B, SUMO2, CANX, OAZ1, MYL12A, GAPDH, SLC39A10, CAPN2, NONO, CPN2, LDLRAP1, LBR, RPS13, TRMT10C, SGMS1, RIOK3, MARCHF2, H2AZ1, AFF4, DPP7, GADD45B, MGAT5, PPIG, IPMK, RDX, RPS4X, TNFAIP3, EIF2AK3, AK4, SSRP1, VAV3, ADPRH, UBE3A, TNS1, CCDC186, SERINC1, FBH1, TSNAX, ASAH1, SMARCC1, GRAMD4, ASS1, ZC3H12A, IKZF1, PPP4R3B, TMEM248, NIBAN2, MCOLN3, MYH9, TMED10, NHERF1, HEXB, NUDC, CDC34, PITPNC1, SLC38A10

Column: CTM2-12-e886-s007.xlsx-Blue_and_yellow_macaw-PBMC-Gene
Caption: Table S2. DEGs in cells of different tissues across all species  Click here for additional data file
Genes (1816): FLNB, SNX7, SH3BGRL, NCF1, MDM2, TLN2, AFF4, SH3BP5, ACTN1, TPM1, UTRN, PPP1R12B, PHIP, SDHD, ATP1B1, CYTH1, STK40, SLU7, RAB37, GKN2, CDS2, PHF3, LIF, USP7, CDKN1B, OXSR1, H2BC21, ACTG1, TFPI, RBM33, UBB, TPP1, RBM5, SELENOP, TAL1, MYCBP2, RAP1B, BLTP1, DUSP8, STX2, CYC1, CNOT1, DNAJB2, CSTA, TNIP1, ATP5MC2, PRPF38B, HSPA8, CD44, DAD1, SPECC1, CDV3, RBKS, ID1, CEMIP2, MEF2C, ZNF512, HMCN1, DCLRE1A, FAM107B, CYRIB, INPP4B, NBEAL1, IL18R1, BNIP3, IK, AK2, RUFY1, CHCHD5, LRP12, DYNLRB1, HVCN1, TFRC, ATP5MF, AHR, RPL31, TEF, KCNQ1, PDPK1, EDF1, EEPD1, ZCCHC2, EEF1D, DOP1B, BTG1, PRKCB, NOL9, VCL, NAV3, UBR3, PUM1, SLC2A6, AFG3L2, MTA1, NDUFS2, CCNL1, UQCRQ, SET, SOX6, NACC2, MBTPS1, SUN2, KATNA1, TKT, SYNE1, MSMO1, EMILIN2, TGFB2, PDIA3, TOMM20, CD164, PKM, TES, MYO9B, DYNC2I1, RCC2, TXNRD3, SBNO1, REEP5, ADD1, IER2, UBE2V1, TMF1, SLC25A6, RPL9, KMT2E, YPEL5, CERS2, ATP6V0B, ZC3H13, LGMN, RPS12, COX14, ANKRD12, CEP170, BRAF, ITGA2B, DAAM1, IFNGR1, RSBN1L, ZC3H12D, HNRNPDL, RPL27, MAP1S, IRF2BP2, GSN, RAB7A, KLF10, GOLIM4, NDFIP1, NFE2L3, DOCK8, BZW1, GNB4, RRBP1, NAMPT, PTPRC, IL1R2, SEC24C, JADE2, GPCPD1, SGK1, PLEC, SLK, ACOT7, RUBCNL, TGOLN2, CPOX, PLA2G4C, DMXL1, VPS13C, EIF3I, CLCN5, MRPL57, ULK1, SPTY2D1, NUDC, COA3, WBP4, PKIG, COX17, TSC22D3, SYTL3, SLC8B1, CSRNP1, NME2, TTC3, KCNK1, STK10, PSPC1, MAFF, PLBD1, WASL, SLC6A4, CEP85L, FIP1L1, HSP90AA1, NDRG1, CCDC80, NCOA7, ARF6, SUSD1, ITPK1, BRD9, SLC9A5, CELF2, SDHC, SYNE3, CORO1C, ST3GAL4, ST8SIA4, CHD9, EIF4G3, CCAR1, SETD2, GNA13, CHD1, PGD, PARD3, MESD, SEC24A, SDHAF2, RALGAPA2, CCDC25, RASGEF1A, B3GNT2, RBMS1, MTMR12, VIM, STRN3, ATXN1, SLC6A6, PGRMC1, RPS26, GOLGB1, MMD, ATP5MG, TCERG1, ETS2, NOP58, AGO4, PCM1, RNASET2, MRPL33, PTBP1, PI4K2B, ZNHIT1, SRRM1, MBNL2, SLC46A2, PRKACB, HADHB, ARGLU1, CITED4, DUS4L, GNG2, SOD3, NET1, CTSD, USO1, RPL3, ESYT2, RASSF2, AP2S1, HSPB7, MYDGF, PPP1R27, TNRC6A, MANBAL, OPHN1, CLTC, PTGR1, TPPP3, MIDEAS, NUMB, GAPVD1, HMGCR, WWP1, RPS27A, ARPC2, UBE2R2, GUSB, UBR4, CHN2, CD63, STK38, NCOR2, SEC61G, VAPB, SSR3, APP, RB1CC1, LMO2, SOS1, RFK, RPLP2, SFPQ, MANF, TPM4, INSIG1, EEF1G, HK2, HEXIM1, DDIT4, CTSS, RPL37A, PLCB4, RPS3A, SELENOS, ZNF711, MBOAT1, GLRX3, UBTF, NDUFB10, UBE2N, SPTBN1, HMGN1, NOS2, DDA1, CYSTM1, EVL, CSK, SON, SMC4, ROCK2, PSMG1, PDIA6, TLE3, PIK3R5, SLC24A3, RAD21, YBX1, BCLAF1, OSBPL8, RPL4, RAB1A, MED4, HINT1, TMED8, AZIN1, EEF2, H1-0, PDE8A, CUTC, CDC42SE2, TM9SF4, ROMO1, RALGDS, ARHGDIB, SVBP, ITGAV, IRAK2, TMEM154, CA5A, TIMP2, G0S2, RNF10, ANXA1, HNRNPM, TXNDC17, IDH1, MRPS18C, CAPZA2, NR1D2, SEL1L, FGD6, FBXO11, USP24, SLC38A2, LCORL, FBXO31, TARDBP, ETNK1, RABGAP1L, NT5C3A, ENPP5, NDUFB9, RNF19B, LTA4H, RRAS2, PTPRE, NUCLEOLIN, RAB11B, ZNF207, RABEP1, MRPL9, LDLRAD4, RPL22L1, TTC39C, TMEM208, SLTM, CSF1R, MXD4, IKZF2, LAMP2, LDB1, ZMYND8, NPTN, CYFIP1, CDK13, ARSJ, LGALS1, CSF3R, SLC25A24, ANAPC15, SMIM12, CEBPB, GRK3, CLTB, NOP56, PLP2, CFH, ALS2CL, PUM2, ASH1L, ACTR6, CEBPD, SLCO4C1, KMT2A, VHL, HES1, RASA2, SESN1, RPS21, RPN2, RPL21, MYO5A, ITPRID2, PLCG2, ATF3, MDFIC, ZNF518A, LMNB2, MED7, UBE2Q2, APBB1IP, GADD45A, CARD19, FUBP1, SEPTIN9, SF3B5, LAT2, CCND2, HIPK1, GDI2, NDUFS5, YWHAZ, BCL11A, EMC8, NAGK, PPP2CA, TTC14, CANX, HDGFL2, TRIOBP, CBX7, TNFAIP3, MYO9A, EGR3, ATP13A3, METRNL, SPTB, FAU, PSMB4, FANCD2, MAFK, SMARCA5, RPS3, HS6ST1, CCT2, TOB2, NKTR, SBNO2, RPS15, PLK3, NACA2, TGIF1, RPL22, HYOU1, HIVEP2, MTDH, KPNA4, RPL35A, THYN1, SKP1, BRWD1, UBE2O, ARID4A, RTF2, HSPD1, PRPF40A, MBNL1, BATF, SPSB1, EEF1B2, PHF12, ELOVL1, IRAG2, FERMT1, CAPN1, CD99, KLF9, TNFRSF21, SPTAN1, RFTN1, SNX10, CGGBP1, CMIP, NDUFS8, PSMB7, UNC80, EPN2, PPP6R3, P2RY8, ELMO1, MBNL3, TNRC6C, PHLDA2, NUAK1, SORBS1, KTN1, GNPTAB, CSTB, SETBP1, ARHGEF6, RAC2, SPEN, OTUD1, SCPEP1, ANKRD44, DUSP7, ATP5ME, ATP5MC3, TESC, KIAA0040, N4BP2L1, GRN, IRF1, PPDPF, GSDMA, HNRNPU, CSNK1A1L, TMED10, WASF2, TSPAN3, NDUFA13, TCIRG1, SRPK1, KMT2C, XRN2, MYO1G, TRAF3, HDGFL3, SNX9, BDP1, CDK5RAP2, N4BP2, SCD, RNF126, THAP4, HSD17B7, RANBP9, TUBB4B, PPP3CA, PCDHGC3, NRP2, SAMSN1, CHD4, TGFBR2, VAV3, SUZ12, LBH, PDE4B, CACTIN, PPP2R2A, DGKD, USP35, CHD7, GADD45G, CYTIP, RPL18A, ZEB1, KLF2, AP2M1, PLEKHO1, CD3E, RCOR1, EIF3D, FABP5, TMEM131L, TOR1AIP1, PPIB, TRAPPC11, SULF2, RPL24, BCL2L1, MKKS, TPD52, PPP2R5A, NOTCH1, ITGB3, CHMP4B, VPS28, FAM43A, KIAA0930, ATP6AP2, TUBA4A, NKAPD1, TOMM7, MATR3, METAP2, JCAD, TM9SF2, CD81, ZFAND2A, ZNF750, RPS6KA3, RBM47, TOP1, NFIL3, LCP1, ULK2, INPP4A, IRF2, MYH9, GSE1, THOC2, FA2H, FOXN3, WAS, TPPP, ELOC, UBL3, SUSD6, RPS8, TBC1D14, ZFR, YWHAH, RNF11, LNPK, AHCYL1, RPL7A, SCAF11, SLC7A6, BHLHE41, DDX5, RNF34, PLIN2, ITM2A, ANXA6, TASOR, RAB13, RPS27, RPL32, ARPC5, TXLNG, RHOB, RFC1, NIPBL, NT5DC2, GALNTL6, DDX6, DIAPH2, TRPC3, DYNLT3, SP3, SUSD3, ELOVL5, TP53INP2, CLEC4A, SFSWAP, ASXL2, TIMP3, PSIP1, TBC1D4, TAX1BP1, SMARCAD1, UBE2F, NFKBIA, RPL37, ITSN1, UFC1, SERBP1, KIFBP, CD9, PRRC2B, ABHD12, ITSN2, CHD2, BCL6, PTEN, HMGB1, DNAJC10, GNAI2, PXDC1, PEBP1, BBS10, HEXA, SLC43A3, TAGLN2, CDC26, LY86, FMNL2, CMTM3, AP1S2, SRSF3, ACP2, CCDC93, RHOA, RPL11, ZC3H12A, GSK3B, STK38L, SMAP2, RPL18, ENTPD5, CREBRF, RBPJ, PIK3AP1, FKBP8, CBX3, ADD3, RALBP1, HSPA9, ATOSA, RIC8B, ATP6V1G1, TMEM123, PLXNC1, PTPN1, PAXBP1, ATP5F1D, MILR1, ZFP36L2, TRIM35, AKAP13, C1QA, SNX18, RPL10A, SEC14L1, RAB18, RNF130, GCNT4, BLNK, HSPA2, CTSZ, RPS16, SH3BGRL3, TCF12, RP2, ADAM28, VEGFA, ARHGAP29, BANK1, DYNLT1, SERPINE2, RHAG, IL4R, YBX3, PPP2R5C, TMOD4, NEFL, SEPTIN6, TMEM14A, ARHGEF12, NDUFB3, PLCB1, UBALD1, GAB1, SAMHD1, NUCKS1, TUT7, KLF15, TALDO1, USP3, KLHL6, TYROBP, RPS7, CD86, DNAJC3, USP48, ARF4, SLF2, IFRD1, MTMR3, HDGF, RPL17, PSEN1, MEIS1, RGP1, SPOPL, ATP5F1A, IER3, COX5B, RPL5, DUSP5, DDRGK1, IL10RA, ARL4A, TMEM258, HNRNPA3, STK26, CFLAR, AEBP2, LRP1, LAMTOR5, C1QC, GAB3, MAP3K1, RBM26, BET1, HNRNPH3, EIF5, METTL1, KRAS, LAMTOR2, NCF2, CEP20, UTP11, FES, TCN2, SGMS2, SRPK2, LRG1, DNAH17, DARS1, RPS20, PLTP, PSAP, JARID2, CTSB, MLEC, RPS14, SESN2, FBRSL1, LARP4B, FGD4, PPOX, NIN, ARL4C, EML4, RBM38, SAMTOR, GPR183, FHL3, SEMA7A, KIAA1210, TET2, ETF1, LRPAP1, VCAN, ARAP2, RTF1, DOT1L, SMC6, MPHOSPH6, RPL13, MEF2A, RASA3, JAK2, SNAP23, COQ2, MPDZ, CD247, BOK, SAMD4A, HYPK, ATOX1, TNPO3, DIPK2B, CLIC2, MRPL37, LRCH3, GNAS, RPL7, METTL6, CFAP97, WDFY4, BRI3, PIM3, ITGB2, PPIA, SYNM, DYNC1LI1, RRP1B, PTMS, NDUFC2, MAPKAPK2, GAS7, PNRC2, LYN, CDK5R1, RPS24, MGST1, RPL28, GJA1, PLD4, PRDX1, RBM17, TIPARP, FYN, HIPK2, BTG2, CD79B, RPL27A, PALM2AKAP2, LEMD3, KLF6, MICAL1, CAT, HIGD1A, TFEC, UBN2, PELI1, ATP2B4, BOD1L1, MRPS16, FNBP1, HES6, TOX2, NCBP3, PSD3, TMSB4X, PHF20L1, NDFIP2, DMXL2, EHD3, TRPC4AP, MKNK1, MAPK6, NAA10, CCDC88C, LFNG, BIN1, PITPNM1, ZZEF1, UBE2J1, ZNF217, RNF128, PDLIM5, NUP50, GRK4, SPCS2, ANXA5, KCTD5, KIAA1191, EIF3G, DNPEP, MAST3, DUSP1, PIK3CB, USP12, HSPA4L, SNRNP70, CREBL2, ENAH, BNIP3L, COXFA4, RPS6KA6, COMMD1, NDEL1, DTX2, DNAH1, SLC25A3, AKAP9, SNRPE, SMAD3, DBI, MRPS21, SPINK2, ARPC1A, PDCD6IP, MAF1, USP10, EAF1, MYLK, VPS29, FN1, NPC1, LSP1, PSME4, ARID5A, GLUL, LUC7L, MAMLD1, TPD52L2, ITPR1, NSD1, RXRA, ARID1B, CPEB4, VPS13A, NDUFB1, HADHA, PWWP3A, SCD5, EIF3J, SAT1, ACTR3, ATF4, NHERF1, SLA, JMJD1C, IKZF1, NDUFA2, TOMM6, UBE2H, ATP6V1A, RPS6KA5, PPM1F, ACTB, IL1RAP, ZFC3H1, RERE, F13A1, PLAU, FYB1, SLC4A1, PDRG1, RPS17, TMED4, NPM1, TAGAP, PDCD6, REL, TNFAIP2, SMS, WDR83OS, MMP9, LCNL1, ARFGAP2, RPL13A, SUCO, LPP, GP1BB, RPS6KA1, IER5, PKIB, NDUFS6, ZDHHC3, ROCK1, DNAJB8, GRB2, VSIR, RPL6, TMEM131, PPP1R12A, SDC4, SENP5, SYNE2, CTBP1, TIPE1, CBFB, KLHL21, MACF1, PAPSS1, SKIL, DENND5A, SUPT6H, ATG9B, OLFML3, EP300, NSRP1, RAB11A, RAB29, SETD7, GINS2, RPS13, DKK1, MYC, HMOX1, TAX1BP3, CARD9, GPX1, EMP1, PIM1, STOM, SGMS1, ABCB8, HIGD2A, ARRB1, VMP1, GADD45B, ATP6V0A1, CARS1, USP15, UBA52, MRTFA, PPARD, SHF, MGAT4B, S100A11, ATP6V0E1, FAM133B, GALC, TMEM183A, HNRNPH1, KLHL24, BRAP, COMT, RALB, PLCB2, LUC7L3, RPL26L1, ADAM10, CD74, CDADC1, STX7, ATP6V1D, TMBIM6, MAFB, GBA1, PHRF1, KDM7A, RAMP2, ATP1B3, ARRDC3, PPP1CC, LPIN2, RAB14, PLEK, FGD3, RAB8B, RIN2, NRBF2, SMARCA1, CTNND1, CAPRIN1, PDE3B, XPO6, BPTF, MN1, ATP6V1C1, PPTC7, ECM1, AHNAK, KLF1, PHF20, SEC61B, PHACTR2, INPP5F, EPAS1, ALDOA, TP53, BCAT1, RPL23A, CALM2, SH3GLB1, XIAP, DOK2, STAM2, IL6, ZFAND1, MAST4, SSBP3, SHISA5, PBRM1, CCDC186, MEX3C, FOXO1, CRIP1, C8G, TNRC6B, GMFB, TTC39B, RAP1A, TBC1D9B, LYST, RPS2, NUDT16L1, SEC14L5, BAZ1B, DOCK2, SNX2, MTCH2, CCDC88A, SH3GL3, SUMO2, ANK1, PPIG, RNF13, ARL6IP5, XPA, TXNIP, PPM1B, CALR, FLI1, LGALS3, SERF2, B2M, ATP5F1E, BSG, PBX1, KCNQ5, PTP4A1, FMN1, GAB2, RPL35, CSDE1, IGF2R, USP54, PARVB, SIVA1, RPL19, GATA2, SREK1, ATP2A3, RARRES2, EMC4, UPF3B, CTR9, NR4A3, PDLIM7, RPL30, APLP2, CDC34, PRDM1, PHF13, BBX, ST3GAL1, FOXP1, PFDN6, TBL1XR1, TUBA1A, ANO6, PLEKHA3, KAT6A, EIF3K, CFP, PRP4K, PITPNA, AP2A2, NSA2, SOX4, TNRC18, EIF2S3, ARPC3, DAPK1, CNTRL, LCP2, NAGA, SRGN, STK17A, NCOA3, PI3, PKN2, CFL2, UBE2K, TLN1, ATP5PF, ITPR2, CERS5, FAM91A1, NAA38, AQP3, ETFB, EIF2AK3, RNF103, MGAT1, TSPAN12, DDX3X, DLAT, MGST3, ARPC1B, COMTD1, HERC2, SQSTM1, LONRF2, PNISR, SLC12A9, CHMP3, ANXA7, TUBB6, THUMPD3, WDR5, HSPA5, AOAH, EDEM1, ID2, MYL6, EEF1A1, CRY1, SNRPD1, NARF, FCER1G, CTSH, CLINT1, LAPTM4A, BHLHE40, PFKFB3, SLC38A1, ATP5F1B, TFAM, COPS9, CCDC50, ARID5B, SREBF2, SPHK1, UBE2D3, RPLP0, SPI1, EBF1, IP6K1, RGS18, P2RY13, SPG7, PCF11, ITGB1, PMEPA1, NIBAN2, LSM4, DNAJA1, MEF2D, FGL2, HDAC1, TAGLN, SRSF1, TXN, RPS25, RICTOR, ARHGAP12, NFATC2, DOCK1, IRF2BPL, CNOT6, ZNF318, RPL12, HNRNPR, RHCE, ARHGEF18, SATB1, SEPTIN7, HPSE, PNN, AGAP1, PURB, TMBIM1, RAPGEF6, RPS23, SMARCA2, CCL4, CSRP1, NR4A2, MAN2B1, SH3KBP1, ATRAID, EEF2K, SNX29, SELE, PDGFB, KDM6A, CAPZA1, LBR, GATAD2A, ARHGAP24, NAAA, ST8SIA6, PIK3R1, PLA2R1, AMD1, TNS1, ZEB2, KCNJ2, SLC41A1, MRAS, WDFY3, PMAIP1, LATS2, CA2, MRPL54, CEP350, CALM3, P4HB, EIF4A2, SLC25A25, COX7A2, IRF5, RAB5A, TIAL1, RACK1, ARHGDIA, MPL, TMEM230, RTN4, DAZAP2, ANKRD13C, CEBPA, KLHL25, PLIN3, ANKRD10, RPL23, PPP1R15B, PIAS1, TSPO, EIF3E, ANXA11, NFE2L2, PRKAR1A, CUL3, KLHL5, NDST2, RCN2, OGT, ARG2, CDC20, JUN, GP9, PBXIP1, MAP7D3, MYOF, IQGAP2, NRK, SH3BP2, KCNAB2, EPB41, NFKB1, CTSA, HMGN3, LIPA, DPYSL2, XRN1, BAZ2B, SEC11A, TST, GCC2, ALOX5AP, CIRBP, ZSWIM6, ELK3, CDC37, NDUFA11, CRK, UBN1, MTREX, FABP3, PTGS2, CTNNA1, U2SURP, SERINC3, FGFR1, ARL8B, SSH2, EBAG9, S100A10, MOB3A, PDZD8, BORCS6, EPS15, CCPG1, UVRAG, RAB11FIP2, CTSC, FKBP5, MAP4K4, HDC, STYX, HHEX, IL17RA, PIK3IP1, DAP, SINHCAF, RPSA, EZH2, RPL36AL, PGS1, NFKBIZ, MZB1, ABI1, RPL15, CLU, CYFIP2, SLC12A2, CNST, LUZP1, TBL1X, MAP3K8, FBXO32, ABCC1, NFKB2, SUGT1, EDN1, QKI, PARD3B, RPL8, MAP3K14, MGAT2, PTAFR, CDC42EP4, MRPL35, TPT1, ACSS2, MOB1A, EVI2A, HPS5, IDH2, LAMP1, TAF7, PSMD6, MEAF6, TUBB1, RSRP1, RAB20, ATRX, LMNA, GNS, TMEM127, BRCA2, NDUFA1, FAM222B, EIF5B, EIF4E, ZMIZ1, NFATC3, SIPA1L1, VGLL4, ISCU, OSBPL1A, AP3D1, ABCB1, SAR1B, YWHAE, ENO1, CCNI, JPT1, RUNX1T1, OAZ1, RPL14, HERC1, FNIP1, PTMA, SRSF2, UBE2A, RUNX1, CDC42, LIMD2, NAP1L1, NUCB2, AIF1L, JUND, SMIM11, CREM, CIT, RCBTB1, ANKRD11, NAP1L4, IER5L, FTH1, HOOK3, GIGYF2, SMAD7, ALCAM, CIB1, ADCY7, GCH1, AKIRIN2, RPS15A, HLX, GPATCH3, ITGA4, JAK1, TDRP, ZFP36L1, PABPC1, HNRNPD, SRI, RRAGD, SUB1, RSRC2, GRK6, SLC8A1, ATP6V0C, NAA16, CDKN1A, SMC3, CREB3L2, RPL38, ATP6V1H, CREG1, ARRDC4, ACSL1, AGAP3, EIF5A2, GATA3, CAST, UNC13C, PRDX4, BRK1, RGS1, EIF3F, ZNF292, GAK, CTNNBL1, ETS1, KATNB1, VASH1, CHCHD2, NSMCE1, MXI1, LAPTM5, PDLIM1, OTULIN, PRKRIP1, SIRT2, HIF1A, GABARAP, PAK2, NUP98, KLC1, PTPN2, SLC30A9, ELL, ADGRG2, GPR171, HBEGF, COLGALT1, PRKCH, ASAH1, SSR4, RPL36, TEKT3, CAV2, CASP9, ZHX1, TPM3, LRRFIP1, RAP2B, BTF3, MAPRE1, C1QB, PACSIN2, GPI, CTCF, ERP29, RASA1, TUBA1B, ARID4B, RPL29, UBR5, SERP1, MATK, UNC13D, UBL5, FXR1, DDX27, RREB1, RPL39, RPS6, ANO5, RASGRP1, SLC25A37, EIF3A, ATP6V1E1, IL16, CLIC4, GTF2H5, NAA15, ARID1A, ATP6V1B2, PLS3, SMC5, PNRC1, P2RX1, MLKL, ZNRD2, ANXA2, ARHGEF3, ABHD2, AMHR2, ERBIN, DSTN, TNIP2, MAML2, DDX17, CHMP4C, NTM, ZC3H11A, RBBP6, TRAF7, SCIN, CBLB, ADAM8, LASP1, RPN1, NDUFA7, MAPRE2, EHBP1, IRF8, MTMR14, RNF114, SPTSSA, BCL2L10, MMP15, PTPRJ, CXCR4, ACBD3, CISD2, SLC18A2, NRP1, PRIM1, F10, MTSS1, RPL34, EXT1, FRYL, KCTD12, ERCC6, DUSP10, FOSL2, ST3GAL5, BIN2, IKZF3, SLIRP, NCOA4, RPS29, ALAS1, BCL11B, RPS10, SWAP70, ALDOC, TAOK3, PREX1, CYBA, RBM25, CTSL, GLS, ATP5MK, IFI30, HMGN5, GORASP2, RBM39, VCF1, TIMM23, EHD4, SNRPF, BASP1, GTPBP4, ARF1, CMPK1, GLIPR2, PSMA6, M6PR, GSR, DST, TCF7, SLC71A2, TIAM2, SVIP, MSN, TUT4, ATP5MJ, ERRFI1, SLC15A4, TPM2, PRKCD, ATP5IF1, C3, CDC42BPB, SRSF11, HES4, NDUFA8, ADAM33, PSMD3, BIRC6, ZFAND6, POLR2E, RUNX3, ST7, GAPDH, SKI, INTS11, AGPS, NADK, TSC22D1, TXNRD1, TP53BP2, SOCS3, TRIB1, CSNK2A2, RAB8A, CSF3, SDCBP, H2AZ1, CLTA, CAP1, UQCRC1, OSTC, ITPR3, ILRUN, ASAP1, CALU, TMED2, PARK7, SLC4A7, FAM13A, RPLP1, CYBB, FKBP1A, DNASE2B, CFD, FMNL1, ZNF516, PLCG1, EFHD2, SLC25A20, UPF2, ARHGAP15, KLF7, HECW2, RAI14, SURF4, VMA21, RPS28, RAC1, ZBTB38, EIF4G2, CD37
